Paper: PMC8999368
Gene lists read by software from the paper's tables and supplementary files (Rummagene). Names were converted to human gene symbols, whatever the organism studied; row order is not kept.

Column: ijms-23-04020.nxml--AQP
Caption: 3, 5, 7, 9, and 10 are selectively expressed in various skin cell types (**Table 1**)  Localization, regulation and physiological roles of human/rodent skin aquaporinsAQP1Melanocytes (ED; SB)Fibroblast (D)Vascular endothelial cells (D, HD)AQP3Dermal-resident T cells (PM)AQP5AQP7AQP9AQP10
Genes (6): AQP1, AQP10, AQP3, AQP5, AQP7, AQP9
